Gene lists read by software from the paper's tables and supplementary files (Rummagene). Names were converted to human gene symbols, whatever the organism studied; row order is not kept.

Genes (68): ADM, ANGPT2, APP, BMP4, C3, CADM1, CD34, CD46, CD69, CD99, CDH1, CDH5, CLEC2B, COL1A1, COL1A2, COL4A1, COL4A2, COL6A1, COL6A2, COL6A3, COL9A2, CXCL12, DSC2, EFNA1, EFNA4, ESAM, FGF7, FN1, GDF15, HLA-A, HLA-B, HLA-C, HLA-DMA, HLA-DMB, HLA-DPA1, HLA-DPB1, HLA-DQA1, HLA-DQA2, HLA-DQB1, HLA-DRA, HLA-DRB1, HLA-DRB5, HLA-E, HLA-F, HSPG2, ICAM1, IGF1, ITGB2, JAG1, JAM2, LCK, LGALS9, MDK, MIF, MPZL1, NAMPT, OCLN, OSM, PDGFA, PGF, PTN, SELE, SELL, SELPLG, SEMA4A, THBS1, VEGFA, VEGFB
Column: Table3.xlsx-Supplementary_Table_1_df-Unnamed_3

Genes (51): C3AR1, CADM1, CALCRL, CD34, CD4, CD44, CD47, CD74, CD8A, CD8B, CD99, CDH1, CDH5, CXCR4, DAG1, DSG2, EPHA3, ESAM, FGFR1, FLT1, GLG1, HAVCR2, ICAM1, ICAM2, IGF1R, INSR, JAG1, JAM2, KDR, KLRB1, LRP1, MPZL1, NOTCH2, NOTCH3, NOTCH4, NUCLEOLIN, OCLN, PDGFRA, PDGFRB, PILRA, PLXNB2, PODXL, PTPRC, SDC1, SDC2, SDC4, SELE, SELL, SELP, SPN, TGFBR2
Column: Table3.xlsx-Supplementary_Table_1_df-Unnamed_4

Genes (25): APP, CALCR, CD34, CD46, CD99, CDH5, CHDH, ESAM, F11R, FN1, IGF1, ITGB2, LCK, MIF, MPZ, NAMPT, OCLN, OSM, PTN, SELE, SELL, SELPLG, SEMA3F, THBS1, VEGFA
Column: Table3.xlsx-Supplementary_Table_1_df-Unnamed_9

Paper: PMC11695424
